Paper: PMC12166335
Gene lists read by software from the paper's tables and supplementary files (Rummagene). Names were converted to human gene symbols, whatever the organism studied; row order is not kept.

Column: BJH-206-1615-s001.docx-1-Gene_name
Genes (44): ASTN1, ATP2B4, BCAN, C1orf21, C1orf226, CENPF, CHML, CHRM3, DARS2, HDGF, IL6R, INSRR, IQGAP3, KCNK1, KIF21B, KLHDC9, LEFTY2, LMOD1, LYPD8, MARK1, MUC1, NEK2, NES, NOS1AP, NTRK1, NUF2, OPN3, RAB29, RALGPS2, S100A2, S100A3, S100A4, S100A6, SH2D2A, SLC26A9, SLC44A5, SPRR2A, SPRR2D, TAGLN2, TGFB2, THBS3, TSACC, UBE2T, VSIG8
